Paper: PMC8778463
Gene lists read by software from the paper's tables and supplementary files (Rummagene). Names were converted to human gene symbols, whatever the organism studied; row order is not kept.

Column: ijms-23-00934.nxml--Regulators
Caption: important factors related to impaired dynamics of the GP during XLH are summarized in **Table 3**  Molecular factors implicated in the pathogenesis of the XLH growth plate phenotypeSystemic regulatorsUrine calciumCirculating phosphateUrine phosphate1.25(OH)2D3PTHLocal regulatorsFGFR3PTHrPMEPEAQP1NKCC1Col10a1MMP13MMP9VEGFIGF1pERK1/2ALPOCNBSPONTRAPCLCN7ATPase H+NHEDC2
Genes (15): AQP1, BGLAP, CLCN7, FGFR3, IBSP, IGF1, MEPE, MMP13, MMP9, PTH, SLC12A2, SLC9B2, SPARC, TRAP, VEGFA
